Gene lists read by software from the paper's tables and supplementary files (Rummagene). Names were converted to human gene symbols, whatever the organism studied; row order is not kept.

Genes (376): DIS3 BCL2L1 NKX3-1 FANCI AKT1 TNKS FANCL LRP1B TSC2 FGF7 ADGRA2 NUP93 ARID2 ABL1 NFE2L2 GATA2 SKP2 BCL2A1 PLCG1 CCND2 PBRM1 PHLPP2 PRSS8 KEAP1 PTCH1 AXIN1 SH2B3 CDK8 RB1 ESR1 PIK3R1 MEN1 CDK12 DNMT1 ATRX SMARCD1 MLH1 NCOA3 TRAF7 SPOP CREBBP MSH6 SYK IGF1 LMO1 MCL1 XBP1 BRIP1 CD79B APC NTRK3 NF2 BCL2 CCNE1 FGFR4 ROBO2 PDGFRB H3-3A MDM4 AURKB SOX10 CHEK1 CYP17A1 SPEN IKBKE STAT3 NOTCH2 BAP1 SEMA3E CRKL FANCG KDR GNAQ DDR2 CDX2 BTK CCND1 SMAD3 CDKN1B EP300 RAF1 RNF43 U2AF1 TBX22 PRKAR1A PTPRD BCR EPHA3 CUL4B PIK3R2 NOTCH3 BARD1 AXL DOCK2 EGFR ROS1 BRCA2 CARD11 CCND3 TMPRSS2 AURKA KRAS PARP2 SF3A1 BRD3 TET2 TP53 ARAF FANCM BRD4 EPHA6 LRP6 CD79A CTNNA1 IL7R ALK NFKBIA KLF4 GNA13 B2M ITK SMARCB1 DAXX APCDD1 NF1 FGF23 CHEK2 FOXA1 PIK3CG ALOX12B PMS2 WT1 NPM1 MAP3K13 FANCC ERBB3 CDKN2A TOP1 BTG1 ETV1 BCL2L2 EPHB6 FANCA RAD52 RAC1 FANCF KIT ETV6 NCOR1 KMT2A TENT5C FGF10 MSH2 FANCD2 ERBB2 PNRC1 RPTOR PARP3 SLIT2 MAML1 RAD51C TERT INSR CDKN2C RAC2 SEMA3A HRAS STK11 TIPARP RAD51B ZNF217 TNFRSF14 EPHB1 FGFR2 FGF6 EYA2 CHD2 ETV4 FANCE RICTOR MRE11 EPHA5 PGR ERCC2 NSD3 RET RAD51 FGF3 PKHD1 PTEN NRAS INHBA SRSF7 MAP2K2 SOX9 MTOR RPA1 MEF2B CRBN PHF6 ELMO1 REL NOTCH1 XPO1 SRC PDGFRA TNKS2 GUCY1A2 ARID1A PAX5 MYCN FGFR3 KDM5A CDC73 MET SMARCA1 CIC SOX2 FGF4 JAK3 U2AF2 STAG2 ROBO1 INPP4B ARID1B ZRSR2 USP9X MED12 SRSF2 CDKN2B FLT4 HLA-A CASP8 CHD4 SMARCA4 HOXA3 SF3B1 BACH1 NSD1 MYD88 ARFRP1 IGF1R PTCH2 AR GNAS ASXL1 MPL EZH2 PIK3CA SUFU CDH5 PARP1 SMAD2 TSHR PIK3C3 CTCF HSP90AA1 PAK3 MAP2K4 TGFBR2 STAT4 GNA11 MYC BCL6 CTNNB1 CCN6 CEBPA EPHA7 MYCL XRCC3 ETV5 MAP3K1 RUNX1 SETD2 FUBP1 DOT1L GRIN2A PARP4 PRKDC KMT2C H3C2 IRS2 CHD1 FGF14 CDH1 FAT3 KLHL6 DNMT3A GSK3B KDM6A FGFR1 IGF2R RARA SOCS1 FOXL2 CBL CDC42 ATR FLT1 CDK4 RAD54L ATM SMAD4 JAK2 AKT3 GATA3 SRSF1 BRAF BRD2 IKZF1 MUTYH CYLD SETBP1 VHL FGF19 BLM MITF BCOR NOTCH4 AMER1 HGF CDH20 FBXW7 TRRAP PPP2R1A HNF1A TSC1 RAD50 PALB2 PRDM1 FLT3 GID4 CDK6 PDK1 BRCA1 CRLF2 WWP1 MAP2K1 APOBEC3A JAK1 SMO EPHB4 CUL4A CDH2 KDM5C RAD51D CHUK ABL2 RUNX1T1 GATA1 MDM2 IRF4 EWSR1 JUN BCORL1 IDH2 LTK PAK5 CSF1R PTPN11 TBX3 ERG IDH1 TNFAIP3 ERBB4 NTRK2 AKT2 ZNF703 APOBEC3B PRPF40B NKX2-1 NTRK1 FGF12 ACVR1B CBFB KAT6A
Column: 41467_2017_1470_MOESM4_ESM.xlsx-Supplementary_Data_1-Supplementary_Data_1_List_of_target_genes
Caption: an actionable mutation is discovered. We utilized a custom-designed panel that covered up to 38**1**  Supplementary Data 1

Genes (6): ALK PIK3CA KRAS EGFR BRAF AKT1
Column: 41467_2017_1470_MOESM7_ESM.xlsx-Supplementary_Data_4-Unnamed_1
Caption: VAF are 16, 11, 12, and 10%, respectively. To give examples of specific hotspots, 2**4**  Supplementary Data 4

Paper: PMC5680209
